Paper: PMC9623595
Source: Rummagene, which extracts columns of genes from supplementary tables. Genes are given as human symbols even where the study used another organism, and not in the table's order.

Column: v1.xml-TABLE_4-Nearest_Gene
Genes (5): LHX8, PPP1R3G, TBC1D24, ZNF696, ZPBP2
